Paper: PMC12540896 (part 2 of 2)
Source: Rummagene, which extracts columns of genes from supplementary tables. Genes are given as human symbols even where the study used another organism, and not in the table's order.

Column: 41598_2025_20602_MOESM4_ESM.xlsx-N-SEM_Teratoma-target_symbol
Genes (901): AASDHPPT, ABCF2, ABCG2, ABHD17C, ABI2, ACACA, ACER2, ACTA1, ACTB, ACTR2, ACVR1B, ACVR2A, ACVR2B, ADAM12, ADCY6, ADCY9, ADGRE2, ADGRG6, AGAP1, AGO2, AGO3, AKAP1, AKR1B10, AKT1, ALCAM, ALDH1A3, ALG3, AMMECR1, ANKRD11, ANKRD33B, AP1S1, APEX2, API5, ARCN1, ARF3, ARF6, ARFGEF1, ARHGAP19, ARID1A, ARID2, ARID3A, ARID4B, ARL4C, ARL8B, ARPC5, ARPP19, ARRB1, ASPH, ASXL2, ATAD2, ATG2A, ATL3, ATP1B3, ATP5MC3, ATP6V1C1, ATP6V1E1, ATP6V1F, ATP6V1G1, ATXN1, ATXN1L, AVL9, AXL, BAG5, BAP1, BCL11B, BCL2, BCL2L11, BDNF, BICD2, BICRAL, BKGD, BLCAP, BLTP1, BLTP3A, BMI1, BMP2K, BMPR2, BRAF, BRD3, BRI3BP, BSCL2, BTBD3, BTC, BTF3L4, BTG1, BTG2, C18orf32, C1GALT1, C1orf21, C21orf91, CAB39, CAD, CADM2, CALM1, CALM2, CALM3, CALR, CALU, CAND1, CAP1, CAPRIN1, CAPRIN2, CAPZA1, CAPZB, CASP2, CASTOR2, CAV1, CBX5, CCDC6, CCN2, CCNA2, CCND1, CCND2, CCNE2, CCNT2, CCSAP, CD44, CDC25A, CDC42EP4, CDC50A, CDH2, CDK14, CDK17, CDK2, CDK4, CDK5R1, CDK6, CDK9, CDKN1A, CDKN1B, CDV3, CECR2, CELF1, CEMIP2, CENPF, CEP19, CEP295, CEP55, CFL2, CHD1, CHD7, CHDH, CHST11, CLCN3, CLDN12, CLINT1, CLIP4, CLOCK, CMPK1, CNEP1R1, CNN3, CNOT4, CNOT6, COIL, COPA, COX10, CPOX, CRAMP1, CRCP, CREB1, CREBRF, CRIM1, CRK, CRKL, CRLF3, CRY2, CRYBG1, CSDE1, CSNK1A1, CTC1, CTNND1, CTPS1, CTSC, CUL3, CUL5, CXCL2, CXCL8, CXCR4, CXorf38, DAD1, DAZAP2, DCAF7, DCBLD2, DCTN5, DDAH1, DDI2, DDIAS, DDX50, DDX54, DDX6, DEGS1, DEK, DENND1A, DHCR24, DHFR, DICER1, DNAJB4, DNAJB9, DNAJC10, DNAL1, DNMT1, DNMT3A, DPP8, DPY19L1, DPYSL2, DSEL, DSG2, DTL, DUSP2, DVL3, DYNLL2, DYRK1A, E2F1, E2F3, E2F5, E2F7, ECHS1, ECT2, EDN1, EDRF1, EEF1A1, EFCAB14, EGFR, EGR1, EIF2S1, EIF4E, EIF4EBP2, EIF4G2, ELAVL2, ELK4, ELMO2, ELOC, ENPP5, EOGT, EPHA4, EPM2AIP1, ERBB4, ERBIN, ERGIC2, ERMP1, ERO1A, ERRFI1, ESPL1, ESYT1, ETNK1, ETS1, EVI5, EXOSC2, EZH2, F11R, F2RL1, FAABTP, FADS1, FAIM, FAM241A, FAM3C, FANCI, FAS, FASN, FBN1, FBXL16, FBXL7, FBXW2, FBXW7, FEM1A, FEM1C, FERMT2, FGF1, FGF2, FHDC1, FMNL3, FN1, FNDC3A, FNDC3B, FOS, FOXJ2, FOXK1, FOXK2, FOXO1, FOXO3, FOXP1, FRS2, FSCN1, FUBP1, FXR1, FYCO1, FZD6, FZD7, G3BP2, GABPB1, GABRB1, GALNT3, GATA6, GATAD1, GATAD2A, GATM, GCH1, GDF11, GGA3, GID4, GIGYF1, GINS4, GJA1, GLO1, GMEB1, GNA13, GNAS, GNG5, GOT1, GPAT4, GPATCH8, GPR137C, GPR37, GPX8, GRB10, GRB2, GRPEL2, GSK3B, GTF2A1, H3-3B, H3-5, HACD3, HADH, HAS3, HASPIN, HAUS8, HBEGF, HCN4, HERPUD1, HIVEP2, HK2, HMGA2, HMGCS1, HMMR, HNRNPA1, HNRNPF, HNRNPUL1, HOOK3, HOXA9, HOXB5, HS3ST1, HSPA13, HSPA4L, HYCC2, ICMT, ID4, IDE, IFIT3, IFNAR2, IFNLR1, IGF1, IGF1R, IGF2BP3, IL6, IMPDH1, INPP5F, IP6K2, IPO9, IQCB1, IRF2, IRGQ, IRS1, ITGA3, ITGA5, ITGB8, JADE1, JAG1, JARID2, JUN, KBTBD2, KBTBD6, KCNJ2, KHDC4, KIF13A, KIF5B, KLF10, KLF13, KLF3, KLF4, KLF5, KLHDC10, KLHL15, KLHL20, KLHL42, KLHL8, KMT2A, KMT2D, KPNA2, KPNA5, KPNA6, KRAS, LAMC1, LAPTM4A, LATS2, LCLAT1, LCOR, LDLR, LEFTY1, LEFTY2, LEPROTL1, LIFR, LIMA1, LIMS1, LIN52, LMNB1, LMNB2, LNPEP, LRIG1, LRIG3, LRRC8C, LUC7L2, LUZP1, LZTFL1, MACIR, MAD2L1, MAN2A2, MAP1B, MAP1LC3B, MAP3K1, MAP3K3, MAP7D1, MAPK1, MAPK7, MARK2, MARS2, MAST4, MAT2A, MATR3, MBD4, MBD5, MBNL1, MBNL2, MBNL3, MCAM, MCM3, MCM6, MCM7, MCUR1, MDM2, MDM4, MED28, MEIS1, MET, MICA, MIEF1, MIGA1, MIGA2, MIS12, MITF, MKI67, MKNK2, MLLT10, MMS22L, MORF4L1, MRPS27, MSANTD4, MSH6, MSN, MTDH, MTF2, MTMR12, MTOR, MTSS1, MTUS1, MTX3, MXD1, MYB, MYC, MYCBP, MYH9, MYLIP, MYO18A, N4BP2, NAA20, NAA50, NAB1, NACC1, NAP1L1, NBEA, NCBP3, NCOA2, NCOA3, NDRG1, NDUFAF3, NELFCD, NEMP1, NF2, NFIB, NFIC, NFIX, NHLRC3, NHSL2, NIPSNAP1, NKAPD1, NOB1, NOL9, NOTCH1, NOTCH2, NPTX1, NR1D2, NR2C2, NR2F2, NR3C1, NR4A2, NR6A1, NRAS, NRBP1, NREP, NRP1, NSD3, NUCB2, NUDT3, NUFIP2, NUP155, NUP43, NUP50, NUP58, ONECUT2, OSBPL10, OSTM1, OTUD3, PABPC1, PABPC4, PABPN1, PAFAH1B1, PAK2, PALS1, PARP1, PAX6, PAXBP1, PCDH7, PCNX2, PDCD4, PDE12, PDE4D, PDIK1L, PEG10, PFKFB3, PFKP, PFN1, PGAP4, PHACTR2, PHB2, PHC2, PHLDB2, PHLPP2, PICALM, PIGA, PITPNM3, PKD1, PKM, PKMYT1, PLA2G12A, PLAGL2, PLCG1, PLEKHA1, PLEKHA3, PLEKHB2, PLEKHG2, PLK2, PLS3, PLXNA3, PMAIP1, PMEPA1, PNISR, PNRC1, PODXL, POGK, POLA2, POLR3A, POM121, POM121C, PON2, POU2F1, PPARG, PPAT, PPM1H, PPP1CB, PPP1R12A, PPP1R15B, PPP2R2A, PPP2R2D, PRC1, PRDM4, PRKAA2, PRKACB, PRKAR1A, PRRC2C, PRRG4, PSAT1, PSD3, PSMB5, PSMD6, PTAR1, PTBP1, PTBP2, PTPN12, PTPN4, PTPRD, PURB, PXDN, PXYLP1, QKI, QSER1, RAB11FIP1, RAB11FIP2, RAB11FIP4, RAB1A, RAB22A, RAB23, RAB30, RAB34, RAB3B, RAB5B, RAB5C, RAB8B, RABL2B, RAC1, RACGAP1, RAP1A, RAP1B, RAP2A, RAP2C, RAPGEF2, RASA1, RASSF8, RB1, RB1CC1, RBBP6, RBFOX2, RBM12B, RBM23, RBPJ, RDX, RECK, REEP3, REL, RELA, RERE, REST, RET, REXO1, RFK, RGMB, RGS2, RHOA, RHOBTB3, RHOC, RIMOC1, RIPK2, RLF, RND3, RNF11, RNF213, RORA, RPL7L1, RPRD2, RPS23, RPS6KB1, RREB1, RRM1, RRP1B, RTL8A, RTL8C, RYK, S100A16, SAMD8, SAR1B, SARAF, SATB2, SBNO1, SCD, SDE2, SEC23A, SECISBP2L, SERF2, SERINC1, SERP1, SERPINE1, SERPINH1, SERTAD3, SESN1, SESN3, SETD1B, SFT2D2, SGMS1, SH3BGRL3, SHCBP1, SIGMAR1, SIK1, SIN3B, SIRT1, SKIL, SLAIN2, SLC11A2, SLC16A9, SLC19A2, SLC25A13, SLC25A23, SLC25A30, SLC25A32, SLC25A37, SLC26A2, SLC2A3, SLC30A1, SLC35F3, SLC35F6, SLC35H1, SLC38A2, SLC5A3, SLC6A6, SLC7A5, SMAD4, SMARCA2, SMARCB1, SMARCC1, SMC4, SMG1, SNAI2, SNAPIN, SNX5, SNX6, SOAT1, SOCS5, SOD2, SON, SOX2, SOX4, SOX5, SOX9, SP1, SPAG9, SPATA13, SPATA2, SPCS3, SPRED1, SPRY4, SPTBN1, SPTLC1, SRCAP, SRGAP1, SRI, SRSF1, SS18, STARD13, STK17B, STK3, STK4, STRN3, STX16, STX6, SUB1, SUCO, SUGT1, SUPV3L1, SUZ12, SYMPK, SYNGR2, SYNM, SYPL1, TAF1, TAF9B, TAGLN2, TAOK1, TBK1, TDP1, TENT4A, TENT4B, TET3, TFAP4, TFRC, TGFB2, TGFBR1, TGFBR2, TGFBR3, THBS1, THEM6, TICRR, TIMM17A, TIMM50, TIMP2, TJAP1, TLCD3A, TLE3, TMCC1, TMED10, TMED5, TMEM127, TMEM134, TMEM164, TMEM170B, TMEM200A, TMOD3, TMTC3, TMUB2, TNFRSF10B, TNFRSF21, TNFSF13, TNKS2, TNPO1, TNRC6A, TNRC6B, TOMM20, TP53, TP53INP1, TPM3, TPM4, TRA2B, TRAM2, TRIB3, TRIM2, TRIM8, TRPS1, TSC22D3, TSKU, TTC9, TTLL12, TTYH3, TUBB2A, TUSC2, TXLNA, TXNIP, TXNL1, UBE2D1, UBE2D2, UBE2D3, UBE2D4, UBE2V2, UBE2Z, UBL3, UBN2, UBQLN4, UBXN2A, UGT8, UHMK1, ULK1, UNC119B, UNK, USP1, USP15, USP32, USP5, UST, UVRAG, VANGL1, VEGFA, VGLL3, VPS18, VPS26A, VPS4A, WASF2, WASL, WDCP, WDR33, WDR37, WDR74, WEE1, WNK1, XIAP, XK, XPNPEP3, XPOT, YIPF4, YOD1, YWHAB, YWHAZ, YY1, ZBTB10, ZBTB18, ZBTB33, ZBTB34, ZBTB37, ZBTB6, ZCCHC3, ZEB1, ZEB2, ZFAND1, ZFAND4, ZFAND5, ZFP30, ZFP36L1, ZMAT3, ZNF12, ZNF200, ZNF264, ZNF267, ZNF280B, ZNF317, ZNF367, ZNF385A, ZNF443, ZNF451, ZNF460, ZNF507, ZNF609, ZNF611, ZNF652, ZNF703, ZNF770, ZNFX1, ZZZ3

Column: 41598_2025_20602_MOESM4_ESM.xlsx-N-SEM_Teratoma-target_ensembl
Genes (905): AASDHPPT, ABCF2, ABCG2, ABHD17C, ABI2, ACACA, ACER2, ACTA1, ACTB, ACTR2, ACVR1B, ACVR2A, ACVR2B, ADAM12, ADCY6, ADCY9, ADGRE2, ADGRG6, AGAP1, AGO2, AGO3, AKAP1, AKR1B10, AKT1, ALCAM, ALDH1A3, ALG3, AMMECR1, ANKRD11, ANKRD33B, AP1S1, APEX2, API5, ARCN1, ARF3, ARF6, ARFGEF1, ARHGAP19, ARID1A, ARID2, ARID3A, ARID4B, ARL10, ARL4C, ARL8B, ARPC5, ARPP19, ARRB1, ASPH, ASXL2, ATAD2, ATG2A, ATL3, ATP1B3, ATP5MC3, ATP6V1C1, ATP6V1E1, ATP6V1F, ATP6V1G1, ATXN1, ATXN1L, AVL9, AXL, BAG5, BAP1, BCL11B, BCL2, BCL2L11, BDNF, BICD2, BICRAL, BKGD, BLCAP, BLTP1, BLTP3A, BMI1, BMP2K, BMPR2, BRAF, BRD3, BRI3BP, BSCL2, BTBD3, BTC, BTF3L4, BTG1, BTG2, C18orf32, C1GALT1, C1orf21, C21orf91, CAB39, CAD, CADM2, CALM1, CALM2, CALM3, CALR, CALU, CAND1, CAP1, CAPRIN1, CAPRIN2, CAPZA1, CAPZB, CASP2, CASTOR2, CAV1, CBX5, CCDC6, CCN2, CCNA2, CCND1, CCND2, CCNE2, CCNT2, CCSAP, CD44, CDC25A, CDC42EP4, CDC50A, CDH2, CDK14, CDK17, CDK2, CDK4, CDK5R1, CDK6, CDK9, CDKN1A, CDKN1B, CDV3, CECR2, CELF1, CEMIP2, CENPF, CEP19, CEP295, CEP55, CFL2, CHD1, CHD7, CHDH, CHST11, CLCN3, CLDN12, CLINT1, CLIP4, CLOCK, CMPK1, CNEP1R1, CNN3, CNOT4, CNOT6, COIL, COPA, COX10, CPOX, CRAMP1, CRCP, CREB1, CREBRF, CRIM1, CRK, CRKL, CRLF3, CRY2, CRYBG1, CSDE1, CSNK1A1, CTC1, CTNND1, CTPS1, CTSC, CUL3, CUL5, CXCL2, CXCL8, CXCR4, CXorf38, DAD1, DAZAP2, DCAF7, DCBLD2, DCTN5, DDAH1, DDI2, DDIAS, DDX50, DDX54, DDX6, DEGS1, DEK, DENND1A, DHCR24, DHFR, DICER1, DKK1, DNAJB4, DNAJB9, DNAJC10, DNAL1, DNMT1, DNMT3A, DPP8, DPY19L1, DPYSL2, DSEL, DSG2, DTL, DUSP2, DVL3, DYNLL2, DYRK1A, E2F1, E2F3, E2F5, E2F7, ECHS1, ECT2, EDN1, EDRF1, EEF1A1, EFCAB14, EGFR, EGR1, EIF2S1, EIF4E, EIF4EBP2, EIF4G2, ELAVL2, ELK4, ELMO2, ELOC, ENPP5, EOGT, EPHA4, EPM2AIP1, ERBB4, ERBIN, ERGIC2, ERMP1, ERO1A, ERRFI1, ESPL1, ESYT1, ETNK1, ETS1, EVI5, EXOSC2, EZH2, F11R, F2RL1, FAABTP, FADS1, FAIM, FAM241A, FAM3C, FANCI, FAS, FASN, FBN1, FBXL16, FBXL7, FBXW2, FBXW7, FEM1A, FEM1C, FERMT2, FGF1, FGF2, FHDC1, FMNL3, FN1, FNDC3A, FNDC3B, FOS, FOXJ2, FOXK1, FOXK2, FOXO1, FOXO3, FOXP1, FRS2, FSCN1, FUBP1, FXR1, FYCO1, FZD6, FZD7, G3BP2, GABPB1, GABRB1, GALNT3, GATA6, GATAD1, GATAD2A, GATM, GCH1, GDF11, GGA3, GID4, GIGYF1, GINS4, GJA1, GLO1, GMEB1, GNA13, GNAS, GNG5, GOT1, GPAT4, GPATCH8, GPR137C, GPR37, GPX8, GRB10, GRB2, GRPEL2, GSK3B, GTF2A1, H3-3B, H3-5, HACD3, HADH, HAS3, HASPIN, HAUS8, HBEGF, HCN4, HERPUD1, HIVEP2, HK2, HMGA2, HMGCS1, HMMR, HNRNPA1, HNRNPF, HNRNPUL1, HOOK3, HOXA9, HOXB5, HS3ST1, HSPA13, HSPA4L, HYCC2, ICMT, ID4, IDE, IFIT3, IFNAR2, IFNLR1, IGF1, IGF1R, IGF2BP3, IL6, IMPDH1, INPP5F, IP6K2, IPO9, IQCB1, IRF2, IRGQ, IRS1, ITGA3, ITGA5, ITGB8, JADE1, JAG1, JARID2, JUN, KBTBD2, KBTBD6, KCNJ2, KHDC4, KIF13A, KIF5B, KLF10, KLF13, KLF3, KLF4, KLF5, KLHDC10, KLHL15, KLHL20, KLHL42, KLHL8, KMT2A, KMT2D, KPNA2, KPNA5, KPNA6, KRAS, LAMC1, LAPTM4A, LATS2, LCLAT1, LCOR, LDLR, LEFTY1, LEFTY2, LEPROTL1, LIFR, LIMA1, LIMS1, LIN52, LMNB1, LMNB2, LNPEP, LRIG1, LRIG3, LRRC8C, LUC7L2, LUZP1, LZTFL1, MACIR, MAD2L1, MAN2A2, MAP1B, MAP1LC3B, MAP3K1, MAP3K3, MAP7D1, MAPK1, MAPK7, MARK2, MARS2, MAST4, MAT2A, MATR3, MBD4, MBD5, MBNL1, MBNL2, MBNL3, MCAM, MCM3, MCM6, MCM7, MCUR1, MDM2, MDM4, MED28, MEIS1, MET, MICA, MIEF1, MIGA1, MIGA2, MIS12, MITF, MKI67, MKNK2, MLLT10, MMS22L, MORF4L1, MRPS27, MSANTD4, MSH6, MSN, MTDH, MTF2, MTMR12, MTOR, MTSS1, MTUS1, MTX3, MXD1, MYB, MYC, MYCBP, MYH9, MYLIP, MYO18A, N4BP2, NAA20, NAA50, NAB1, NACC1, NAP1L1, NBEA, NCBP3, NCOA2, NCOA3, NDRG1, NDUFAF3, NELFCD, NEMP1, NF2, NFIB, NFIC, NFIX, NHLRC3, NHSL2, NIPSNAP1, NKAPD1, NOB1, NOL9, NOTCH1, NOTCH2, NPTX1, NR1D2, NR2C2, NR2F2, NR3C1, NR4A2, NR6A1, NRAS, NRBP1, NREP, NRP1, NSD3, NUCB2, NUDT3, NUFIP2, NUP155, NUP43, NUP50, NUP58, ONECUT2, OSBPL10, OSTM1, OTUD3, PABPC1, PABPC4, PABPN1, PAFAH1B1, PAK2, PALS1, PARP1, PAX6, PAXBP1, PCDH7, PCNX2, PDCD4, PDE12, PDE4D, PDIK1L, PEG10, PFKFB3, PFKP, PFN1, PGAP4, PGK1, PHACTR2, PHB2, PHC2, PHLDB2, PHLPP2, PICALM, PIGA, PITPNM3, PKD1, PKM, PKMYT1, PLA2G12A, PLAGL2, PLCG1, PLEKHA1, PLEKHA3, PLEKHB2, PLEKHG2, PLK2, PLS3, PLXNA3, PMAIP1, PMEPA1, PNISR, PNRC1, PODXL, POGK, POLA2, POLR3A, POM121, POM121C, PON2, POU2F1, PPARG, PPAT, PPM1H, PPP1CB, PPP1R12A, PPP1R15B, PPP2R2A, PPP2R2D, PRC1, PRDM4, PRKAA2, PRKACB, PRKAR1A, PRRC2C, PRRG4, PSAT1, PSD3, PSMB5, PSMD6, PTAR1, PTBP1, PTBP2, PTPN12, PTPN4, PTPRD, PURB, PXDN, PXYLP1, QKI, QSER1, RAB11FIP1, RAB11FIP2, RAB11FIP4, RAB1A, RAB22A, RAB23, RAB30, RAB34, RAB3B, RAB5B, RAB5C, RAB8B, RABL2B, RAC1, RACGAP1, RAP1A, RAP1B, RAP2A, RAP2C, RAPGEF2, RASA1, RASSF8, RB1, RB1CC1, RBBP6, RBFOX2, RBM12B, RBM23, RBPJ, RDX, RECK, REEP3, REL, RELA, RERE, REST, RET, REXO1, RFK, RGMB, RGS2, RHOA, RHOBTB3, RHOC, RIMOC1, RIPK2, RLF, RND3, RNF11, RNF213, RORA, RPL7L1, RPRD2, RPS23, RPS6KB1, RREB1, RRM1, RRP1B, RTL8A, RTL8C, RYK, S100A16, SAMD8, SAR1B, SARAF, SATB2, SBNO1, SCD, SDE2, SEC23A, SECISBP2L, SERF2, SERINC1, SERP1, SERPINE1, SERPINH1, SERTAD3, SESN1, SESN3, SETD1B, SFT2D2, SGMS1, SH3BGRL3, SHCBP1, SIGMAR1, SIK1, SIN3B, SIRT1, SKIL, SLAIN2, SLC11A2, SLC16A9, SLC19A2, SLC25A13, SLC25A23, SLC25A30, SLC25A32, SLC25A37, SLC26A2, SLC2A3, SLC30A1, SLC35F3, SLC35F6, SLC35H1, SLC38A2, SLC5A3, SLC6A6, SLC7A5, SMAD4, SMARCA2, SMARCB1, SMARCC1, SMC4, SMG1, SNAI2, SNAPIN, SNX5, SNX6, SOAT1, SOCS5, SOD2, SON, SOS2, SOX2, SOX4, SOX5, SOX9, SP1, SPAG9, SPATA13, SPATA2, SPCS3, SPRED1, SPRY4, SPTBN1, SPTLC1, SRCAP, SRGAP1, SRI, SRSF1, SS18, STARD13, STK17B, STK3, STK4, STRN3, STX16, STX6, SUB1, SUCO, SUGT1, SUPV3L1, SUZ12, SYMPK, SYNGR2, SYNM, SYPL1, TAF1, TAF9B, TAGLN2, TAOK1, TBK1, TDP1, TENT4A, TENT4B, TET3, TFAP4, TFRC, TGFB2, TGFBR1, TGFBR2, TGFBR3, THBS1, THEM6, TICRR, TIMM17A, TIMM50, TIMP2, TJAP1, TLCD3A, TLE3, TMCC1, TMED10, TMED5, TMEM127, TMEM134, TMEM164, TMEM170B, TMEM200A, TMOD3, TMTC3, TMUB2, TNFRSF10B, TNFRSF21, TNFSF13, TNKS2, TNPO1, TNRC6A, TNRC6B, TOMM20, TP53, TP53INP1, TPM3, TPM4, TRA2B, TRAM2, TRIB3, TRIM2, TRIM8, TRPS1, TSC22D3, TSKU, TTC9, TTLL12, TTYH3, TUBB2A, TUSC2, TXLNA, TXNIP, TXNL1, UBE2D1, UBE2D2, UBE2D3, UBE2D4, UBE2V2, UBE2Z, UBL3, UBN2, UBQLN4, UBXN2A, UGT8, UHMK1, ULK1, UNC119B, UNK, USP1, USP15, USP32, USP5, UST, UVRAG, VANGL1, VEGFA, VGLL3, VPS18, VPS26A, VPS4A, WASF2, WASL, WDCP, WDR33, WDR37, WDR74, WEE1, WNK1, XIAP, XK, XPNPEP3, XPOT, YIPF4, YOD1, YWHAB, YWHAZ, YY1, ZBTB10, ZBTB18, ZBTB33, ZBTB34, ZBTB37, ZBTB6, ZCCHC3, ZEB1, ZEB2, ZFAND1, ZFAND4, ZFAND5, ZFP30, ZFP36L1, ZMAT3, ZNF12, ZNF200, ZNF264, ZNF267, ZNF280B, ZNF317, ZNF367, ZNF385A, ZNF443, ZNF451, ZNF460, ZNF507, ZNF609, ZNF611, ZNF652, ZNF703, ZNF770, ZNFX1, ZZZ3

Column: 41598_2025_20602_MOESM4_ESM.xlsx-SEM_N-SEM-target_symbol; 41598_2025_20602_MOESM4_ESM.xlsx-SEM_N-SEM-target_ensembl
Genes (140): ABCF1, ATP5MC3, BAP1, BCL2, BCL6, BLTP3A, BTG2, C21orf91, CAPZA1, CCDC6, CCN1, CCNE2, CDK5R1, CDK6, CDKN1A, CDKN1B, CELF1, CEMIP2, CKS2, CMPK1, CREB1, CRKL, CSDE1, CTNNB1, DAZAP2, DCBLD2, DICER1, DNAJB9, DYNLL2, ELMO2, ELOC, ERBIN, ERRFI1, ETF1, EZH2, F2RL1, FRS2, FSCN1, FZD6, G2E3, GALNT3, GATA6, GIGYF1, GNAS, GOT1, GPATCH8, GPX8, GRB2, HNRNPUL1, HOXB5, JUN, KHSRP, KIF13A, KLF6, KLHL15, KLHL20, KPNA1, KPNA2, LAPTM4A, LCOR, LDLR, LIN52, LRP12, MAP3K2, MAPK7, MAT2A, MBD5, MDM2, MDM4, MSANTD4, MTOR, MYB, MYC, MYO18A, NCOA2, NFAT5, NFIB, NRBP1, NUFIP2, NUP155, OSTM1, PABPC1, PAK2, PFKP, PKD1, PLCG1, PMAIP1, POU2F1, PRC1, PTPRD, QKI, RAB21, RAB5B, RAP1A, RAP2C, RASSF8, REEP3, RERE, RTL8A, RTL8C, SAR1B, SEC23A, SERPINH1, SESN1, SHCBP1, SKIL, SP1, SPRED1, SRCAP, SUB1, SUZ12, TBK1, TIMP2, TNFRSF10B, TNKS2, TNRC6A, TNRC6B, TP53INP1, TRA2B, TUBB2A, UBE2D1, UBE2Z, UNC119B, USP1, VEGFA, WDR37, WEE1, XIAP, XPOT, YES1, YOD1, YWHAB, ZBTB34, ZEB1, ZEB2, ZFYVE21, ZMAT3, ZNF385A, ZNF703, ZNFX1
